Paper: PMC3766266 (part 44 of 105)
Gene lists read by software from the paper's tables and supplementary files (Rummagene). Names were converted to human gene symbols, whatever the organism studied; row order is not kept.

Column: 1476-4598-12-70-S6.xlsx-c2_all_v3_1_symbols_7ARACNE_FAe-Unnamed_82
Genes (1181): ABCC1, ABCC3, ABTB3, ACAA2, ACADM, ACAP2, ACAT1, ACCS, ACD, ACKR3, ACLY, ACO2, ACOX1, ACP1, ACSL4, ACSM2B, ACTA2, ACTN4, ACTR3B, ACVR1, ADCY1, ADCY7, ADGRA3, ADGRL1, ADHFE1, ADISSP, ADM, AFAP1, AGFG2, AGPS, AGR2, AIP, AJUBA, AK1, AK4, AKAP12, AKR1A1, AKT1, ALCAM, ALDH1A1, ALDH1A2, ALDOA, ALK, ALMS1, ANGEL2, ANKRD12, ANKRD63, ANP32E, ANXA2, ANXA8L1, AP1S1, AP2B1, AP2S1, APCDD1, APLP2, APOBEC3G, ARF4, ARHGAP4, ARHGDIB, ARHGEF17, ARID5A, ARL3, ARL4D, ARL8B, ARMCX2, ASAH1, ASH2L, ASPM, ATF1, ATF3, ATF4, ATM, ATP11B, ATP5ME, ATP5MJ, ATP6V0D1, ATP6V0E2, ATP9A, ATRAID, ATXN1, AVPI1, B3GALNT1, BACH1, BANF1, BANP, BAP1, BARD1, BCAM, BCL2L2, BECN1, BLOC1S4, BMAL1, BMAL2, BMI1, BMP1, BNIP3, BORCS6, BPGM, BTF3, BTG1, BTG2, BTG3, C12orf57, C14orf132, C14orf93, C1S, C2, CA13, CABLES2, CACHD1, CACNA1A, CACNA1S, CACNG4, CALM3, CALML3, CALML4, CAMK2B, CAMK4, CAPG, CAPN7, CARD6, CASP3, CASP9, CAVIN3, CBX5, CBX6, CBX8, CCDC138, CCDC14, CCDC9, CCL2, CCL8, CCND2, CCNE1, CCNG2, CCNH, CCNL2, CCNO, CCR4, CCR6, CCT4, CCT5, CCT6A, CD1A, CD302, CD47, CD52, CD55, CD79B, CD80, CDAN1, CDC16, CDC20, CDC25A, CDC25C, CDC42SE1, CDC6, CDCA5, CDH3, CDK17, CDK5RAP3, CDS2, CDYL2, CELF2, CELSR2, CEMIP, CEMIP2, CENPA, CENPL, CENPM, CENPV, CEP126, CEP15, CFAP65, CHD1, CHDH, CHEK1, CHI3L1, CHN2, CHPF2, CHST11, CHST15, CIAO2A, CISH, CKAP4, CKAP5, CKLF, CLASRP, CLDN1, CLDN5, CLEC2B, CLPTM1L, CLTA, CMAS, CMBL, CNIH1, CNN3, CNTRL, COCH, COL18A1, COL1A2, COL25A1, COL27A1, COL4A1, COL4A5, COL6A6, COMMD3, COPS5, COQ8A, CORO2B, COX4I1, COX6A1, COX7A2, CPT1A, CRABP1, CRABP2, CREB5, CREBRF, CRHBP, CRIM1, CRTAP, CRYAB, CSF1, CSF2, CSNK1A1L, CSTF2T, CTDSPL, CTRB1, CTSD, CTSO, CTXN1, CX3CL1, CXCL10, CXCL8, CXCR4, CYB5D2, CYP17A1, CYP1B1, CYP26B1, CYP2S1, CYRIA, CYTIP, CZIB, DAB2, DCBLD2, DCK, DCX, DDAH2, DDB1, DDX20, DDX39A, DEFB1, DEK, DENND2B, DENND2D, DES, DHCR24, DHFR, DHRS2, DHX15, DHX33, DIP2B, DIPK1A, DLX6, DMRT3, DNAAF2, DNAJB4, DNAJB9, DNAL1, DNMT1, DOCK4, DOK1, DPH2, DPYD, DRD5, DTL, DTWD1, DUS1L, DUSP1, DUSP4, DUT, DYRK2, E2F1, E2F3, E2F8, EBAG9, EBI3, EBP, ECM1, EDIL3, EDN1, EDN3, EDNRB, EEF1G, EFEMP2, EFNA1, EFNA4, EFR3A, EFS, EGR1, EIF3H, EIF3J, EIF5A, ELANE, ELAVL2, ELK3, ELN, ELOVL7, EMC8, EMP1, ENC1, ENO2, ENOX1, ENPEP, EPB41L1, EPC2, EPHX2, EPO, EPOP, EPS8, EPS8L2, ERFE, ERICH6, ERO1B, ERRFI1, ESRRA, ETFDH, ETNPPL, ETS2, ETV4, ETV5, EVL, EWSR1, EXOC6B, EXOSC9, EXPH5, EXT2, EYA1, EYA4, FABP7, FAM135A, FAM161A, FAM169A, FAM171B, FAM20B, FARSB, FBP1, FBXL14, FBXL2, FBXL5, FBXO11, FBXO5, FBXW7, FDX1, FFAR1, FGD6, FGF7, FGFR1, FGFR1OP2, FGFR2, FHL2, FIMP1, FJX1, FKBP1B, FLNA, FLNB, FMO3, FOXD1, FOXG1, FPGS, FSHR, FUCA1, FUOM, FYN, FZD3, FZD7, FZD8, G3BP1, GABRA1, GABRR2, GADD45A, GADD45G, GALNT10, GALNT3, GAPVD1, GASK1B, GATA3, GATA6, GATAD2A, GATD3, GBP3, GCSH, GFPT2, GGH, GHR, GJA1, GJA5, GLS2, GLT8D2, GNAL, GNLY, GOT1, GPA33, GPR146, GPR17, GPR18, GPR3, GRHL2, GRIA2, GRIA3, GRIK2, GRIN2D, GRK5, GRN, GRP, GSR, GSTK1, GSTM3, GTF2B, GTSE1, GYG1, GYS2, H2AC6, H2BC15, H3C7, H4C13, H4C4, HADHB, HAT1, HBP1, HEXB, HGFAC, HK2, HLA-B, HLA-DQA1, HLA-DRA, HLA-DRB1, HLA-F, HLTF, HMG20B, HMGA2, HMGCR, HMOX1, HMOX2, HNRNPA2B1, HNRNPUL1, HOXA10, HPCA, HRAS, HRG, HSDL2, HSF1, HSP90AA1, HSPA14, HSPA1A, HSPA5, HSPA6, HSPA8, HSPD1, HSPE1, HSPH1, HUWE1, HYAL1, ICA1, ICAM1, ID3, IDH2, IFI30, IFITM3, IFNA21, IFNA5, IFNA7, IFNGR1, IGFBP2, IGFBP3, IGSF10, IKBKG, IL1A, IL1B, IL1RAP, IL1RN, IL20RA, IL36R, IMPDH2, INHBC, INSIG1, IQGAP1, IQGAP2, IRF9, IRS2, IST1, ITCH, ITGA9, ITM2A, ITM2B, ITPR1, JAK2, JAM2, JAM3, JDP2, JMY, JUP, KAT2B, KCNA1, KCNG1, KCNMA1, KCNQ5, KCTD1, KHDRBS3, KIDINS220, KIF20A, KIF23, KIF2B, KIF2C, KIF4A, KIF5B, KLB, KLF2, KLF8, KLHL24, KLK15, KLKB1, KMT2C, KPNB1, KRABD3, KRT10, KRT15, KRT23, KRT5, KRT80, KXD1, LACTB2, LBP, LECT2, LEMD2, LIF, LIFR, LIMK1, LIN9, LITAF, LLGL1, LMNB1, LPIN2, LRATD2, LRR1, LRRC37A3, LRRC58, LRRC8B, LSM1, LSM5, LTA, LTF, LYPD2, LYPD3, LYVE1, LYZ, MACIR, MACROD2, MAD2L2, MAFF, MAGEA3, MAGED2, MAN1A2, MANSC1, MAP1B, MAP2, MAP2K1, MAP2K5, MAP2K6, MAP3K13, MAP3K19, MAP3K9, MAP4K1, MAP7, MAP7D3, MAPK1, MAPK3, MAPKAP1, MAPKAPK2, MASP2, MAST4, MAT1A, MATN3, MBTPS1, MC1R, MCL1, MCM10, MCM3, MDH1, MDM4, MECP2, MED14, MED29, MEF2A, MEIS1, MESD, MEST, MET, METRN, METTL1, METTL15, MFSD2A, MGAT2, MGAT5, MIA, MICAL2, MICB, MIPEP, MIS12, MKI67, MLH3, MLLT10, MMP2, MMP3, MMP7, MOSPD3, MOXD1, MPHOSPH9, MRPS11, MRPS5, MRTO4, MSANTD2, MSC, MSH2, MSH4, MSRA, MSX2, MT1X, MTCH1, MTF2, MTSS1, MTX3, MUC1, MUC15, MUC5AC, MVP, MXI1, MYB, MYBPC2, MYEF2, MYH10, MYO1F, MYO5A, MYOT, NAA40, NAMPT, NAP1L2, NAT1, NBR1, NCAM1, NCAPG, NCF2, NCLN, NCOA1, NCOA3, NCOA7, NDC80, NDRG1, NDUFA7, NDUFB8, NDUFV2, NEB, NECAB1, NECTIN1, NELL2, NFAT5, NFATC2IP, NFE2, NFE2L2, NFIL3, NFX1, NGEF, NHP2, NKG7, NKTR, NLRC3, NLRP1, NNAT, NOCT, NOLC1, NOP56, NPTXR, NR4A1, NRAS, NREP, NSDHL, NTRK1, NTRK2, NUDT1, NUDT21, NUMB, NUP98, OCA2, OPCML, OPN3, OPRL1, OR2A4, OR2AT4, OR5M8, OSBP, OVOL2, P2RX2, P2RY13, P4HA2, PAGE2B, PAIP1, PAOX, PAPOLA, PAXIP1, PBX1, PBXIP1, PCDH9, PCDHB7, PCK2, PCLAF, PCMTD2, PCNA, PCSK9, PDCD1, PDCD11, PDCD4, PDCD6IP, PDE4B, PDGFC, PDGFRA, PDIA3, PDPN, PDZD7, PECAM1, PEG10, PEG3, PF4, PFKM, PGM3, PGRMC2, PHKA1, PHLDA1, PIK3CA, PIK3CB, PIK3R4, PIM1, PIR, PKDCC, PKHD1, PKM, PKP1, PLA2G12A, PLA2G1B, PLA2G4A, PLA2R1, PLAAT4, PLAGL2, PLAUR, PLCB3, PLCE1, PLCG1, PLEKHA1, PLIN2, PLN, PLOD1, PLP1, PLSCR3, PMAIP1, PMS2, PODXL, POLD1, POLE, POLK, POLR1D, POLR2G, POLR2K, POLR2L, POMP, POU3F4, PPA2, PPFIA1, PPL, PPM1D, PPM1F, PPM1M, PPP1R1A, PPP1R7, PPP2R2A, PPP2R5B, PPP2R5D, PRB3, PRC1, PRDM4, PRDX4, PRIM2, PRKACA, PRKACG, PRKAR1B, PRKAR2B, PRKCA, PRKCB, PRKCD, PRKCG, PRKCI, PRKD3, PRPF3, PRPS2, PRR32, PRTFDC1, PSD3, PSG7, PSIP1, PSMA1, PSMA3, PSMB2, PSMC1, PSMC2, PSMD1, PSMD10, PSMD11, PSMD13, PSMF1, PSMG1, PTDSS1, PTEN, PTK2, PTP4A1, PTPN21, PTPN4, PTPRC, PTPRS, PVR, PYGM, RAB12, RAB22A, RAB27A, RAB38, RAB4B, RAD23B, RAF1, RALB, RAMP3, RAP2B, RARRES2, RASGRP3, RASL12, RASSF2, RBM14, RBM38, RBMXL2, RBPJL, RCAN1, RDH11, RECQL, REEP5, RELA, REN, RENBP, RERE, REST, RETREG1, RETREG3, RFC4, RFFL, RGMB, RGS16, RGS19, RHBDD1, RHEB, RHOB, RHOH, RIOX1, RMI2, RNASE4, RNASEH2B, RND3, RNF167, RNF181, RNH1, RO60, RPA2, RPA3, RPL10A, RPL13, RPL26, RPL28, RPL35, RPL9, RPS10, RPS15A, RPS17, RPS18, RPS2, RPS28, RPS4Y2, RPS6, RPS6KA5, RRBP1, RSL24D1, RSPO3, RSRP1, RSU1, RTL8A, RTN4R, SAA4, SACK1E, SAFB2, SALL1, SALL2, SAMHD1, SATB1, SAV1, SBNO2, SCCPDH, SCUBE2, SDC1, SDC2, SDHC, SECTM1, SELENOT, SEMA3C, SEMA3G, SEPTIN8, SERINC3, SERPINA1, SERPINA5, SERPINA6, SERPINI1, SESN1, SET, SETD9, SETX, SF1, SF3B1, SF3B6, SFPQ, SFRP1, SGCD, SGK1, SH3BGRL, SH3GL3, SHC1, SHCBP1, SHMT2, SHOX2, SIDT2, SIK3, SIN3B, SIX2, SKAP1, SKP1, SLC12A3, SLC12A4, SLC16A5, SLC19A3, SLC22A3, SLC25A10, SLC25A16, SLC25A28, SLC25A31, SLC25A51, SLC25A6, SLC2A3, SLC35D1, SLC35D3, SLC38A5, SLC39A11, SLC41A2, SLC43A3, SLC49A4, SLC5A3, SLC7A5, SLC9D1, SLCO2B1, SLCO4A1, SLCO5A1, SLIT2, SLPI, SMAD1, SMAD3, SMAD4, SMAD6, SMAP2, SMARCA1, SMARCA4, SMC4, SMPD4, SMTNL1, SMYD5, SNN, SNRPA1, SNTB1, SNX6, SOD2, SON, SORBS1, SORL1, SOS2, SOX4, SOX9, SP100, SP110, SP140, SPATA17, SPDYE3, SPESP1, SPOCK1, SPON1, SPOP, SPP1, SPRED1, SRC, SRSF10, SRSF4, SRSF7, SSUH2, ST13, ST3GAL1, ST8SIA1, STARD8, STAT3, STC1, STK32B, STK38, STOM, SUPT16H, SVEP1, SVIL, SYCE2, SYK, SYNC, SYNE1, SYT2, SZRD1, TAB3, TACO1, TACSTD2, TAF12, TAF4B, TAFA4, TALDO1, TAMALIN, TAOK1, TARDBP, TATDN2, TBL1X, TCF25, TCF4, TCF7L2, TCFL5, TEDC1, TEFM, TENM2, TERT, TEX14, TFAP2A, TFAP2B, TFPI, TFPI2, TFRC, TGFB3, TGOLN2, THBD, THBS2, THBS4, THOC2, THRAP3, THSD4, THUMPD1, TICAM2, TIGAR, TLR2, TM2D2, TM4SF1, TMC6, TMED1, TMED2, TMEM106C, TMEM108, TMEM140, TMEM154, TMEM18, TMEM26, TMEM33, TMEM41B, TMEM45A, TMEM59, TMEM97, TMPO, TMSB10, TMSB4X, TMX3, TNC, TNFRSF11A, TNFRSF18, TNFSF13, TOB1, TOMM40, TOR1A, TOR1AIP1, TOR3A, TP53, TPBG, TPD52, TPM2, TPST1, TRADD, TRAF4, TRAF6, TRAM1, TREX1, TRG, TRIM38, TRIM58, TRIQK, TROAP, TRRAP, TSC2, TSPAN6, TSPYL2, TTI2, TTK, TUBA8, TUBB1, TXNDC5, TYMP, TYRO3, UBA3, UBA52, UBA6, UBALD1, UBAP2, UBB, UBFD1, UBXN8, ULK1, UPP1, UQCRB, UQCRC1, UQCRHL, URI1, USF2, USP10, USP15, USP2, USP28, USP7, VAMP2, VASP, VBP1, VDAC1, VDAC3, VGLL4, VIPR1, VLDLR, VNN1, VRK1, VSNL1, VSTM1, VSTM2A, WFIKKN2, WNT3, WNT7A, WRAP73, WSB2, WWC1, YPEL3, ZBTB18, ZBTB20, ZBTB21, ZC3H6, ZC3H7A, ZDHHC5, ZFAND6, ZFC3H1, ZFYVE16, ZNF175, ZNF217, ZNF395, ZNF536, ZNF593, ZNF606, ZNF638, ZNF703, ZNF821, ZNF827

Column: 1476-4598-12-70-S6.xlsx-c2_all_v3_1_symbols_7ARACNE_FAe-Unnamed_83
Genes (1164): A1CF, AAR2, ABAT, ABCA4, ABCC2, ABCF2, ABHD13, ABHD6, ACADSB, ACAP2, ACHE, ACP5, ACSBG1, ACTA2, ACTB, ACTN4, ADA, ADAM12, ADAMTS16, ADAT1, ADCY4, ADCY7, ADGRE1, ADGRF1, ADH5, ADIPOQ, ADIRF, AFAP1, AGT, AHCY, AHI1, AHR, AHSA1, AIMP1, AK3, AKR1C1, AKR1C2, AKR1D1, AKR7A2, AKT2, ALG14, AMOTL2, AMPD2, ANAPC2, ANK1, ANXA11, ANXA2, ANXA7, AP2S1, AP3D1, APAF1, APC2, APH1B, APOC1, APOC2, AQP10, ARFGAP1, ARG1, ARHGAP6, ARHGDIA, ARHGEF10, ARHGEF17, ARHGEF18, ARL15, ARL8B, ARMCX2, ARRB2, ASIC2, ASPRV1, ASS1, ASTN2, ATG7, ATN1, ATP10B, ATP11B, ATP6V0B, ATP6V1B2, ATP9A, ATPSCKMT, ATRN, ATXN1, AUH, AURKA, AXIN2, AXL, B4GALT1, B9D1, BAALC, BABAM2, BAD, BAG1, BAZ1A, BBOX1, BBX, BCAN, BCL2, BCL2L1, BCL2L14, BCL6, BCL6B, BCL9, BIK, BIRC2, BMAL2, BMP2, BMP7, BNIP3, BNIP3L, BPHL, BST2, BTC, BTG1, BTG3, BUB1B, BUB3, C1QA, C1QBP, C1QTNF4, C1orf50, C2CD5, C3orf52, C9orf78, CA4, CA8, CABP2, CACNA1S, CADM1, CALB1, CAPG, CAPN2, CAPNS1, CAPS, CAV1, CCDC85B, CCL17, CCL5, CCM2L, CCNA2, CCNB1, CCND1, CCNE2, CCNG2, CCNL2, CCR1, CCR2, CCR5, CCR7, CCR9, CCSER2, CCT4, CD1C, CD200, CD24, CD28, CD37, CD3D, CD3E, CD40, CD59, CD68, CD74, CD83, CDC25B, CDC42BPA, CDC42SE1, CDC42SE2, CDC45, CDH12, CDH2, CDK1, CDK14, CDK5, CDKN2A, CEACAM5, CEBPB, CEBPD, CEMIP, CENPE, CEP120, CEP57, CFD, CHDH, CHN1, CHRDL1, CIAO1, CIRBP, CKS1B, CKS2, CLDN1, CLDN11, CLDN2, CLDN4, CLDN5, CLEC11A, CLIC2, CLPB, CLSTN3, CMC2, CNN2, CNOT11, CNOT2, COL11A1, COL15A1, COL18A1, COL1A2, COL27A1, COL3A1, COL5A1, COL9A3, CORO1A, COTL1, COX17, COX6A2, COX7B, CPE, CPNE3, CPSF3, CPT1C, CRBN, CREBBP, CREBRF, CRLS1, CRYBB3, CSE1L, CSH1, CSK, CSMD1, CSN2, CSPP1, CST6, CSTF3, CTSH, CTSZ, CXCL10, CXCL13, CXCL14, CXCL6, CYP27B1, CYP2A13, CYP2C9, CYP2J2, CYP3A7, CYP4F11, CYP4F3, CYTIP, DAG1, DAPK1, DAPK2, DAZAP1, DDAH1, DDR1, DDX6, DEFB1, DEK, DENND11, DENND3, DENND5A, DFFA, DGCR6L, DGLUCY, DHCR24, DHX38, DIAPH3, DIP2C, DKK2, DLGAP5, DNA2, DNAAF3, DNAI1, DNASE1L2, DNMT3L, DOCK1, DPF3, DRAM1, DSCC1, DSE, DTNA, DUS1L, DUSP4, DUSP6, DYNC2H1, DYNLL1, DYNLL2, DYRK2, DZIP1, E2F2, EAPP, ECT2, EEF1A2, EEF1B2, EEF1D, EEF1E1, EFNA3, EGFR, EGLN3, EHD1, EIF1AX, EIF2B1, EIF3B, EIF3C, EIF3F, EIF3H, EIF3I, EIF4B, EIF4EBP2, EIF4G1, EIF4G3, ELAC2, ELAPOR1, ELAVL1, ELN, ELOVL2, ELP1, EML4, ENC1, ENDOD1, ENKUR, ENPEP, ENPP5, EPAS1, EPB41L4B, EPHA5, EPHB2, EPHB4, EPS15, ERBB4, ERG, ERICH3, ESRRB, ESYT2, ETS1, ETS2, EXOG, EXOSC4, EXPH5, F11R, F3, FABP3, FABP5, FAIM, FAM107B, FAM110B, FAM185A, FAM234B, FAM76B, FANCG, FARSB, FAS, FBL, FBLN1, FBRSL1, FBXL2, FBXL20, FBXO16, FBXO45, FBXO5, FCER1G, FERMT1, FERMT2, FFAR3, FGF18, FGG, FHOD3, FIGNL1, FKBP11, FKBP5, FKBP8, FLAD1, FLNB, FMR1, FN1, FNTB, FOXC1, FOXF2, FOXM1, FOXO3, FOXP4, FRMD4B, FUBP1, FURIN, FUT8, FYTTD1, FZD6, FZD9, GABRA5, GALNT7, GART, GAS7, GAST, GATA2, GATD3, GBF1, GCAT, GCC1, GCLM, GCN1, GDF6, GEM, GFPT2, GINS1, GLO1, GLRX, GLS, GLS2, GNG5, GNL3, GNPTAB, GOLGA4, GOSR2, GP9, GPAT4, GPC4, GPI, GPR107, GPR15, GPR18, GPR39, GPR61, GPR84, GPRC5B, GPS2, GREM2, GRHPR, GRIA3, GRK4, GRK5, GRM8, GRP, GSTA2, GSTA4, GTF2H1, GTF2H4, GTPBP1, GTPBP2, GTPBP8, GTSE1, GULP1, GXYLT2, H1-2, H2AC19, H2AZ2, H2BC11, H2BC14, H4C13, H4C14, HABP4, HARS2, HDAC2, HEBP2, HECW2, HGH1, HID1, HIF1A, HIP1, HJV, HK3, HLA-DOA, HLA-DQA2, HLA-DRA, HLA-DRB1, HLA-DRB5, HLA-E, HMCES, HMGB2, HMOX1, HNRNPR, HNRNPU, HOMER2, HOPX, HOXD13, HPGD, HPN, HRAS, HRC, HSD17B2, HSPA5, HSPA8, HSPB1, HTR2C, HYKK, ICAM2, ID4, IDE, IDI1, IFITM3, IFNA6, IFNA8, IGF2R, IGSF6, IL1B, IL2RG, IL4, IL6, ILF3, INO80, INPP1, INPP4B, INPP5D, INPP5J, INSIG2, INTS8, IPO9, IRF7, IRF8, IRX2, IRX3, ISG15, ISG20, IST1, ITGA2, ITGA8, ITGB1BP1, ITGB3BP, ITGB8, ITGBL1, ITM2A, ITPKA, JUNB, JUND, KCNK13, KDM4C, KDM5C, KDM8, KIF18B, KIF20A, KIF20B, KIF2A, KIF4A, KIT, KLF13, KLF9, KLHDC8A, KLHL38, KLK11, KPNA2, KRT13, KRT6B, KRT7, KRTCAP2, LAMA4, LAMB1, LAPTM5, LDHB, LETMD1, LGALS3BP, LGALS9, LGALSL, LGMN, LHX2, LIG1, LIMCH1, LIPE, LIPH, LMNA, LPAR1, LPGAT1, LPL, LRIF1, LRP1, LRP6, LSM2, LURAP1L, LUZP1, LY75, LYPD6, MAB21L1, MACF1, MAP2K3, MAP3K20, MAP3K5, MAP3K6, MAP3K7, MAP7D2, MAP9, MAPK1, MAPK12, MAPK13, MAPK8IP2, MAPKAPK2, MAPRE3, MARCHF2, MASP1, MAT2A, MATK, MBD2, MBD4, MBTD1, MC2R, MCM3, MCM4, MCM8, MCOLN3, MCPH1, MDM4, MED10, MED11, MEF2C, MEIS1, MELK, MEMO1, METAP1, MGAT3, MGAT4A, MIMS1, MKNK2, MLEC, MLF1, MLF2, MLLT11, MMP13, MMP24, MMP28, MND1, MOCS1, MOSPD1, MPI, MPL, MPP7, MPZL1, MRC1, MRPL46, MRPS14, MSL2, MSRB1, MSX1, MT1A, MT1H, MT2A, MTUS1, MUC4, MXD4, MXI1, MYCBP2, MYCL, MYCN, MYH2, MYH7, MYNN, MYO1D, MYT1, N4BP3, NACC2, NADSYN1, NAGS, NALCN, NAP1L1, NCALD, NCAM1, NCF4, NCOR1, NDC1, NDN, NDUFA10, NDUFA7, NDUFB4, NDUFS4, NDUFV3, NEDD1, NEK2, NEK3, NEK7, NELFA, NEUROG2, NFE2, NFIX, NFKBIA, NFYA, NISCH, NKX3-1, NNT, NOC3L, NOMO1, NOP58, NPAS3, NPC2, NPPB, NPY1R, NR0B1, NR5A2, NRDC, NRG1, NRN1, NRP2, NRXN1, NTRK2, NUDCD2, NUDT1, NUDT15, NUF2, NUPR1, OGN, OLAH, OLIG2, OPA1, OR3A2, OR4K13, OR5AR1, OR7A17, ORC3, OTUD4, OTUD6B, OXCT1, P2RY2, P4HA2, PABPN1, PAIP1, PALLD, PALM2AKAP2, PAMR1, PAPSS1, PAQR3, PARK7, PARP9, PARVA, PCDH9, PCK2, PCLAF, PCYT1B, PDCD4, PDE2A, PDE4C, PDE4D, PDE6B, PDE8A, PDGFA, PDGFRA, PDGFRB, PDIA5, PDLIM1, PDLIM5, PDP1, PDXP, PEG10, PELP1, PERP, PEX19, PFDN5, PFN2, PGAP6, PGF, PGK1, PGLS, PGM2L1, PHF20L1, PICK1, PIF1, PIGH, PIGU, PIK3C2A, PIK3R1, PIM2, PITX2, PJA2, PKMYT1, PLA2G10, PLA2G12B, PLAG1, PLAU, PLCB4, PLCG2, PLCXD1, PLK2, PLP1, PLXNA2, PLXNB2, PMAIP1, PNN, POC1A, PODXL, POLR2A, POLR2H, POLR2L, POLRMT, POR, POSTN, POU2AF1, PPFIBP1, PPIC, PPID, PPIF, PPP1CB, PPP1CC, PPP1R26, PPP1R3D, PPP2R5E, PRCP, PRDX4, PRKAA2, PRKACB, PRKAR1A, PRKCB, PRKCH, PRMT5, PROS1, PROX1, PRR5, PRRT3, PRSS23, PSMA2, PSMA4, PSMB8, PSMB9, PSMC2, PSMD11, PSMD2, PTEN, PTGER2, PTGR1, PTGS2, PTK2, PTP4A3, PTPN3, PTPN5, PTPRE, PURB, PUS7L, PYGB, R3HDM1, RAB13, RAB15, RAB18, RAB32, RAB3D, RABGEF1, RABGGTB, RACGAP1, RAG1, RALA, RALGAPA2, RAN, RANGRF, RAP1A, RAPGEF3, RARRES1, RASA1, RASAL2, RASGRP1, RBBP5, RBBP8, RBM14, RBM17, RBM24, RBM34, RCC2, REC8, RENBP, REPIN1, RETREG2, REV1, RFC5, RFLNB, RGS16, RHBDD2, RHEB, RICTOR, RIGI, RILPL1, RIOX2, RIPOR1, RLIG1, ROR1, RORA, RPA3, RPAIN, RPL21, RPL27, RPL29, RPL36A, RPL7, RPS11, RPS16, RPS18, RPS23, RPS27A, RPS27L, RPS3, RPS5, RPS6KA1, RPS6KA2, RPS6KA6, RPS6KB1, RPS6KB2, RPS7, RTCA, RUNDC1, S100A10, S1PR1, SACK1A, SALL2, SAT1, SAXO6, SCAMP4, SCGB1A1, SCNN1A, SCP2, SCYL2, SDHD, SDK1, SEC14L1, SEC23A, SEC24D, SEC61B, SEL1L3, SELENOP, SELENOT, SENP1, SEPSECS, SEPTIN4, SERHL2, SERINC3, SERPINA1, SERPINB4, SET, SF3A1, SFPQ, SH2B2, SH2D1A, SH3GL3, SH3GLB1, SH3YL1, SHMT1, SHOC2, SIRT2, SLAMF1, SLC11A2, SLC16A1, SLC16A5, SLC18B1, SLC19A1, SLC1A5, SLC20A1, SLC22A16, SLC22A2, SLC25A1, SLC25A17, SLC25A37, SLC25A4, SLC25A44, SLC25A46, SLC2A10, SLC31A2, SLC35A3, SLC35B1, SLC38A1, SLC38A6, SLC43A3, SLC44A3, SLC44A4, SLC6A11, SLC6A2, SLC6A8, SLC7A11, SLTM, SMAD7, SMARCA1, SMIM14, SMOX, SMPD3, SMPDL3A, SMYD2, SNRNP25, SNRNP48, SNX5, SOCS3, SOD1, SOD2, SOS1, SOX9, SP6, SPART, SPHK1, SPINT2, SPOCD1, SPOCK1, SPON2, SPRED1, SPRY4, SPTBN1, SPTLC1, SPTSSA, SPZ1, SRD5A1, SRGAP3, SRSF2, ST3GAL2, ST3GAL6, STAG2, STAMBPL1, STAT5A, STBD1, STC1, STK4, STON2, SUCLG2, SUDS3, SWAP70, SYCP1, SYCP3, SYNE1, SYT5, SYTL2, TACSTD2, TAF1, TAF12, TAF13, TAF1A, TAF5, TAGLN, TARBP2, TASL, TASOR, TAT, TAX1BP1, TBC1D10A, TBC1D31, TBCB, TBL1XR1, TCAF1, TCEAL9, TCF21, TCF4, TCF7L2, TCOF1, TCP1, TDP1, TEAD4, TEC, TEX15, TEX30, TFAP2A, TFAP2C, TFPI2, TFRC, TGFB3, THAP4, THBS2, THBS3, TIAM1, TIE1, TIMELESS, TIMM17A, TKFC, TKT, TLCD5, TLR1, TLR2, TMEFF1, TMEFF2, TMEM139, TMEM140, TMEM176A, TMEM178A, TMEM38B, TMEM43, TMEM45B, TMEM53, TMEM97, TMSB4X, TNF, TNFAIP2, TNFAIP6, TNFSF13, TNMD, TOE1, TOM1L1, TOMM34, TPM1, TRAK2, TRAPPC1, TRAPPC3, TRAPPC6A, TRAT1, TREM1, TRIB2, TRIB3, TRPC4, TRRAP, TSC22D1, TSC22D3, TSPAN17, TTC39B, TTC39C, TTC9C, TTI2, TTLL4, TUBA3C, TUBB2B, TUT7, TWIST2, TXN, TXNIP, TYK2, TYMP, UBA52, UBAC2, UBE2D2, UBE2E1, UBE2K, UBE2O, UBE2Q2, UBE3A, UBR5, UCP1, UFSP2, UGDH, UGT1A1, UGT1A6, ULK2, UNC5A, UNG, UPF3A, USP1, USP15, USP2, USP30, UST, UTP4, VCAN, VCPIP1, VDR, VIM, VPS13B, VSIG4, WARS1, WDR75, WNK1, WNK4, WNT5A, WNT7B, WSB2, WWC1, WWTR1, XK, XRCC1, YBX3, YME1L1, YTHDF2, YWHAQ, ZBED3, ZBTB17, ZBTB4, ZBTB40, ZCWPW1, ZFP62, ZFTRAF1, ZIC2, ZMAT3, ZMPSTE24, ZMYND8, ZNF138, ZNF146, ZNF160, ZNF263, ZNF292, ZNF367, ZNF385B, ZNF536, ZNF611, ZNF629, ZNF770, ZNHIT3, ZSCAN5B, ZW10, ZWINT

Column: 1476-4598-12-70-S6.xlsx-c2_all_v3_1_symbols_7ARACNE_FAe-Unnamed_84
Genes (1159): ABCC3, ABHD10, ABHD2, ABLIM1, ABR, ACACB, ACAP1, ACER2, ACKR1, ACP2, ACP3, ACSL3, ACSL5, ACTR2, ADCY2, ADCY4, ADCY7, ADD3, ADGRE3, ADGRG2, ADORA3, AGAP4, AGER, AGGF1, AGR2, AGT, AGTR1, AK5, AKAP12, ALCAM, ALDH1B1, ALDH3B1, ALDH6A1, ALG11, ALG9, ALK, ALOX15B, ALOX5AP, AMOTL2, AMPD3, ANK3, ANKRD12, ANKRD37, ANKRD40, ANO1, ANOS1, ANP32A, ANXA1, ANXA13, ANXA3, ANXA7, ANXA9, AOX1, AP5S1, APOA1, APOBEC3G, APOD, APOL3, APPBP2, AQP9, ARAP1, ARHGAP17, ARHGAP26, ARHGAP27, ARHGEF26, ARHGEF28, ARL13B, ARL4D, ARNT, ART5, ASL, ASXL2, ATAD2, ATAD3A, ATF3, ATF4, ATOSA, ATP11A, ATP1A1, ATP2A3, ATP2B4, ATP5F1A, ATP6V0A1, ATP6V0B, ATP6V0D1, ATP6V1C1, ATRX, AURKA, AVPI1, AZGP1, B2M, BAK1, BATF3, BAX, BBS10, BBS7, BCAS1, BDH2, BET1, BEX3, BHMT2, BLVRB, BNIP3, BNIP3L, BPGM, BRCA1, BRI3, BRI3BP, BRSK2, BST2, BTD, BTG2, BTG4, BTN1A1, BTN3A2, BUB1B, BUB3, C1D, C1R, C1S, C7orf25, CA6, CA9, CACNG3, CACYBP, CALCB, CALM1, CALU, CAMKV, CAMTA1, CAPG, CAPN2, CAPN7, CAPS, CAPS2, CAPZA1, CARMIL1, CARNS1, CASP1, CASP10, CASP9, CAST, CAVIN1, CBLC, CBLN1, CCDC6, CCDC83, CCL19, CCL2, CCL27, CCL3, CCN2, CCN5, CCNB1, CCNB2, CCND2, CCNE2, CCR2, CCR6, CCR7, CCR8, CCT2, CD151, CD276, CD300C, CD44, CD86, CD9, CDC14B, CDC42, CDC42SE1, CDCA8, CDH17, CDIPT, CDK1, CDK14, CDK5RAP3, CDKN1A, CDT1, CDV3, CEBPA, CEBPB, CELSR2, CENPA, CENPI, CENPK, CEP135, CEP55, CEP57L1, CFAP410, CFD, CH25H, CHAC1, CHCHD5, CHEK1, CHEK2, CHIT1, CHRDL1, CHRNA5, CHST10, CHST5, CHUK, CILK1, CITED2, CKAP4, CKMT2, CKS1B, CKS2, CLASP2, CLDN15, CLDN8, CLEC4E, CLIC4, CLN5, CLPX, CMTM3, CNGA1, CNKSR3, CNNM4, CNOT3, CNPY4, COL1A2, COL4A5, COMMD2, COMMD5, COPRS, COQ8A, CORO1A, CORO2A, CORO6, COX6A1, COXFA4L2, CPE, CPNE2, CREBBP, CREG1, CROT, CRTAC1, CRX, CRYBB2, CSF2, CSF2RB, CSNK1G2, CSRNP1, CST3, CSTA, CSTF2T, CTHRC1, CTNNA2, CTNND2, CTPS1, CTSD, CTSF, CTSK, CTSS, CX3CL1, CXCL1, CXCL12, CXCL6, CYB5A, CYCS, CYP1B1, CYP4F11, CYP4F12, CYTH1, DAPP1, DBH, DBN1, DCAF4, DCPH1, DCUN1D1, DDIT4, DDX10, DDX18, DDX3Y, DENND1A, DENND2A, DENR, DEPDC1, DEXI, DGAT2, DGCR2, DHCR24, DLG5, DNAH2, DNAJA1, DNAJB9, DNAJC15, DNAJC6, DNAJC8, DNAJC9, DNASE1L1, DNMT3B, DOCK10, DOCK3, DOK2, DRC9, DSG2, DSG3, DSN1, DTX2, DVL1, DYNLL1, E2F2, E2F7, EAF1, ECH1, ECHDC2, ECHS1, ECI2, EDC4, EED, EFS, EGLN1, EID2, EIF1B, EIF2B5, EIF3B, EIF3J, EIF3L, EIF4A1, EIF5, ELAC1, ELK1, ELOVL6, EML2, EMP3, ENDOU, ENPP5, EP400, EPB41L5, EPHB2, EPO, ERBB3, ERGIC2, ESR1, ESRRA, ESRRG, ETF1, ETFBKMT, EXOC4, EXOC6, F2, F7, FABP7, FAM13A, FAM171A1, FAM177B, FAM53C, FANCL, FARSA, FASLG, FBN2, FCMR, FEZ1, FEZ2, FEZF2, FFAR2, FGD6, FGF13, FGF17, FGR, FKBP4, FKBP5, FLI1, FLNB, FLT3, FN1, FOS, FOXA1, FOXF1, FOXO1, FOXO3, FOXQ1, FPGS, FRAT2, FRYL, FSCN1, FTH1, FUT4, FUZ, GAB1, GABPB2, GADD45A, GALK1, GALNT14, GAPDH, GART, GAS2, GAS2L1, GBP3, GCAT, GCH1, GFM1, GFOD1, GGT6, GJC2, GK2, GLI1, GMFB, GNAI1, GNAI3, GNAL, GNAQ, GNB1, GNB3, GNG12, GNL2, GORAB, GOT2, GPATCH11, GPATCH2, GPM6B, GPR18, GPR183, GRIA4, GRK4, GRM7, GRN, GRPR, GSK3B, GSTA1, GSTM2, GSTO1, GTF2B, GTF3C1, GTPBP3, GUCY1A1, GYS1, GYS2, GZMA, H2AC11, H2AC6, H2BC11, H2BC5, H2BC9, H3C7, H4C3, HACD2, HACL1, HAS2, HBD, HBZ, HCN3, HDLBP, HERPUD2, HEXD, HEXIM1, HGF, HGS, HIPK2, HLA-DOB, HLA-DQB1, HMCES, HMG20B, HMGA2, HMGB1, HMGB2, HNRNPA1, HNRNPDL, HNRNPM, HNRNPR, HOXA3, HOXA9, HOXB13, HOXB2, HOXB4, HOXB7, HPD, HPS3, HRAS, HSBP1, HSD17B7, HSDL2, HSPA12B, HSPA1A, HSPA5, ID1, IER3, IFIH1, IFNA7, IFT25, IGF1, IGF2R, IGFBP2, IL12RB2, IL13RA2, IL17RE, IL18, IL1B, IL1R2, IL1RN, IL33R, IL36RN, IL4R, IL6ST, INAFM1, INHBE, INPP5F, INSIG1, INSIG2, INSL3, IRAK1, IRX3, IRX6, ISG20, ISY1, ITGA1, ITGA2, ITGA4, ITGA6, ITGAM, ITM2B, JAGN1, JMJD1C, JOSD1, JUND, JUP, KANK1, KCNJ2, KCNK1, KCNMB4, KCTD15, KHDRBS3, KIF17, KIF23, KIF2C, KIFC1, KLC3, KLF12, KLF4, KLF9, KLHL2, KLHL22, KLHL24, KLK2, KPNA3, KRT14, KRT17, KRTAP3-3, KRTDAP, LAMA2, LAMA3, LAMB1, LANCL1, LDHA, LDLR, LDLRAD4, LEF1, LEFTY1, LEPR, LGALS1, LGALS12, LGALS4, LGMN, LHX6, LIFR, LIG1, LITAF, LNPEP, LRCH4, LRRC2, LSP1, LSS, LTBP4, LUC7L3, LUM, LURAP1L, LY75, MAD2L1, MAFB, MAFF, MAG, MAGEA6, MAGEA9, MAGEF1, MALL, MAN1A1, MAOA, MAP2, MAP3K20, MAP3K3, MAPK13, MAPK3, MAPK6, MAPK9, MARCHF9, MATN2, MBP, MC3R, MCF2L, MCHR1, MCM10, MCM5, MDM2, MECOM, MED13L, MEI1, MEIS2, METTL3, MGAT1, MGLL, MGP, MICALL2, MIF4GD, MIMS2, MKI67, MKNK2, MLPH, MLYCD, MMP1, MMP10, MMP12, MMP16, MMP2, MMP7, MMUT, MND1, MNDA, MOAP1, MPHOSPH8, MPP7, MPV17, MRPL42, MRPS18B, MSMO1, MSRA, MT1G, MT2A, MTCH2, MTHFD2, MTHFD2L, MTM1, MTRR, MTTP, MYBBP1A, MYCBP, MYCN, MYCT1, MYH11, MYH6, MYL1, MYO7B, MYOG, MZT1, NAA15, NABP1, NAF1, NAGPA, NAV3, NBL1, NCAPH, NCF2, NCK1, NCOA1, NCSTN, NDRG1, NDUFA11, NDUFS6, NECTIN2, NEDD4, NEFL, NEFM, NEMF, NFATC3, NFIC, NFYB, NHP2, NIBAN1, NID2, NINJ2, NIT1, NLRP12, NMU, NNMT, NNT, NOCT, NOG, NQO1, NR0B2, NR1D1, NR4A3, NRN1, NRP1, NRXN3, NSF, NTNG1, NUP133, NUP210, NUP54, OGDH, OGT, OLFM1, OLIG1, OLR1, OPRL1, OR4D9, OR4F15, OR8B12, ORC4, ORC6, OVOL2, P2RY2, PABPC1L2A, PACRG, PADI4, PAK1, PALM2AKAP2, PALS1, PAPOLB, PARP12, PARP4, PARP8, PAX1, PBK, PCBD1, PCDH7, PCDHB14, PCDHGB7, PCNA, PDCD10, PDCD4, PDE2A, PDE4D, PDE7A, PDGFRA, PDK3, PDLIM1, PDS5B, PEA15, PECAM1, PERP, PEX13, PEX3, PFDN4, PFKFB3, PFKP, PFN3, PGK1, PGM2L1, PGM3, PHB1, PHLDB1, PHTF2, PIAS3, PIF1, PIK3CD, PIK3CG, PIK3R1, PIK3R3, PIMREG, PITX2, PKIG, PKMYT1, PKN2, PLA1A, PLA2G4A, PLA2G4B, PLA2G4D, PLCB3, PLD1, PLEKHB1, PLOD1, PLPBP, PLPPR1, PLTP, PLXDC1, PNCK, PNKD, PNN, PNP, POLD1, POLR2A, POLR2G, POLR2I, POLRMT, POMC, PPA1, PPBP, PPFIA1, PPP1CC, PPP1R3C, PPP1R8, PPP3CC, PPP4R3B, PRDX3, PRDX6, PRF1, PRKAB2, PRKAR1B, PRKCA, PRKCG, PRKD1, PROC, PROM2, PROX1, PRR15L, PRRC1, PSAT1, PSIP1, PSMA3, PSMA5, PSMB3, PSMB5, PSMB7, PSMC3, PSMD12, PSMD3, PSMD6, PSME1, PSMF1, PTGDS, PTPN14, PTPN6, PTPRM, PTPRN, PTTG1, PTX3, PXDN, PYCARD, RAB11FIP1, RAB13, RAB18, RAB1A, RAC2, RAD17, RAD51AP1, RAF1, RAI14, RALB, RAMP3, RAN, RANBP1, RAPGEF1, RAPGEF6, RARA, RARB, RASA3, RASSF2, RB1, RBBP6, RBM24, RBM41, RBM47, RCC1, RCN1, RDX, RELN, RFC5, RFLNB, RFTN1, RGS18, RIC8B, RINT1, RIPK3, RIPOR2, RMDN3, RNASE2, RNASEH2B, RNF13, RNF2, RNF213, RNMT, ROMO1, RORA, RPA1, RPA4, RPL10, RPL18, RPL18A, RPL27A, RPL30, RPL31, RPL37A, RPL7A, RPN1, RPRD2, RPS11, RPS17, RPS2, RPS27A, RPS3A, RPS6, RPS6KA2, RPS6KL1, RPS8, RRM1, RRM2, RRP12, RSKR, RSPO2, RTN1, RTP4, RUBCNL, RUNX1T1, RUSC1, S100A8, S100A9, SACK1C, SAMHD1, SAT1, SDC1, SDCBP, SDF2, SEC61A2, SEC61B, SEMA3A, SEMA4C, SEMA4G, SEPTIN10, SERBP1, SERF1A, SERINC3, SERPINB1, SERPINB2, SERPINE2, SERPINH1, SERTAD4, SESN1, SEZ6, SF3A2, SF3B1, SF3B3, SFR1, SFRP1, SGK1, SGMS2, SHANK2, SHC2, SHFL, SHISAL2B, SIAE, SIPA1L2, SIPA1L3, SIRPA, SKA1, SLAMF1, SLC12A1, SLC12A7, SLC13A2, SLC19A2, SLC25A40, SLC25A5, SLC27A3, SLC29A2, SLC2A3, SLC35B1, SLC38A4, SLC39A8, SLC3A2, SLC44A1, SLC46A1, SLC46A3, SLC49A3, SLC4A4, SLC4A5, SLC4A9, SLC51B, SLC5A9, SLC6A2, SLC9A9, SLCO2B1, SLFN11, SMARCA2, SMDT1, SMPD4, SMPDL3A, SMYD2, SOAT1, SORL1, SOX9, SPAG5, SPHK1, SPNS2, SPOCK2, SPRY1, SPRY2, SPTSSA, SRGAP3, SRM, SRPX, SRRT, SRSF3, SSX1, ST3GAL3, ST6GALNAC4, ST7, ST8SIA3, STARD5, STAT3, STAT5B, STEAP2, STMN1, STMN2, STOML2, STON2, SUCO, SULT1C2, SUMO1, SUMO2, SUPT6H, SYBU, SYNGR2, SYNPO, TAB2, TAF15, TAF4, TAF6, TANC2, TBC1D17, TBC1D31, TBP, TCF4, TCF7L2, TEAD1, TEAD2, TENT5C, TERF1, TESC, TFCP2L1, TFDP2, TFRC, TGFB2, TGFBR2, TGIF1, THBS2, THEM5, THNSL1, THOP1, TIMM9, TIMP2, TINAGL1, TK1, TK2, TLE4, TLE6, TLR4, TLR6, TM2D3, TMC5, TMCC1, TMEFF2, TMEM117, TMEM147, TMEM248, TMEM263, TMEM45A, TMEM47, TMEM72, TMEM97, TMTC1, TNF, TNFAIP1, TNFAIP2, TNFAIP6, TNFRSF10A, TNFRSF11B, TNFRSF12A, TNFRSF4, TNFSF10, TNFSF4, TNMD, TNNC2, TNS1, TOB1, TOP1, TOP2A, TP53INP2, TPD52L2, TRA2B, TREX1, TRIM21, TRIM58, TRIO, TRMT2A, TRPV1, TSC2, TSC22D2, TSC22D4, TSFM, TSLIG3A, TSLIG3B, TSPAN11, TSPAN2, TSPAN3, TTK, TTL, TTPA, TUBA1A, TUBB2A, TUBB4A, TUSC2, TUSC3, TUT7, TWIST2, TXN2, TYROBP, UBA5, UBA52, UBA7, UBC, UBE2D2, UBE2E2, UBE2I, UBE2L3, UBL3, UBTD1, UBXN1, UCK2, UGCG, UMPS, UNC13D, UNC5B, UPB1, UPF3B, UPK1B, UQCRB, USP16, UTP20, VAPB, VASH1, VASN, VCX, VDR, VGLL4, VPS28, VPS50, WARS1, WASF1, WDHD1, WDR45, WDR54, WLS, WNT6, WNT8A, WWTR1, XPA, XPNPEP1, XPO1, XPOT, YTHDF2, ZAP70, ZBTB39, ZDHHC13, ZEB2, ZER1, ZFYVE16, ZKSCAN1, ZNF217, ZNF23, ZNF230, ZNF281, ZNF324, ZNF43, ZNF45, ZNF516, ZNF668, ZNF844, ZWINT
